Gene lists read by software from the paper's tables and supplementary files (Rummagene). Names were converted to human gene symbols, whatever the organism studied; row order is not kept.

Genes (1707): A1BG A2ML1 AAAS AAK1 AANAT ABCA1 ABCA3 ABCB1 ABCB6 ABCC1 ABCC2 ABCC8 ABHD6 ABL1 ABL2 ABO ABR ABRA ACADM ACCS ACE ACE2 ACHE ACKR3 ACKR5 ACOD1 ACP5 ACR ACSM3 ACSS2 ADA ADAM10 ADAM17 ADAM8 ADAMTS13 ADAMTS2 ADAR ADCY10 ADCY2 ADGRL4 ADI1 ADIPOQ ADIRF ADM ADORA2A ADRA1A ADRA2B ADSL AFM AGER AGFG1 AGT AGTR1 AGTR2 AHCY AHI1 AHR AHSG AICDA AKAP13 AKR1A1 AKR1B1 AKR1C1 AKR1C2 AKR1C4 AKT1 AKT1S1 ALB ALDH7A1 ALK ALLC AMBP AMH AMPD1 ANG ANGPT1 ANGPT2 ANGPTL2 ANGPTL4 ANKHD1 ANKHD1-EIF4EBP3 ANKS4B ANPEP ANTXR2 ANXA1 ANXA13 ANXA2 ANXA5 AOC3 AOX1 AP2M1 AP5Z1 APBB3 APC APELA APEX1 APEX2 APLN APOA1 APOBEC3A APOE APOH APOL1 APP AQP4 AR ARCN1 ARG1 ARHGAP4 ARHGAP9 ARHGEF15 ARIH1 ARMC9 ARNT ARPC1B ARPP21 ARSB ARSI ARSL ASGR1 ASIP ASL ASPRV1 ASPSCR1 ASXL1 ASZ1 ATAT1 ATF2 ATF4 ATF6 ATM ATN1 ATP12A ATP1A3 ATP4A ATP6AP2 ATP6V0C ATR AVP AXIN2 AXL B2M B3GALNT1 B3GAT1 BAAT BAMBI BATF2 BBS9 BCAR3 BCHE BCL10 BCL2 BCL2L1 BCL6 BCR BCS1L BDKRB1 BDKRB2 BDNF BGLAP BID BLNK BLOC1S4 BLZF1 BMAL1 BMP2 BMP2K BMPER BMPR2 BPI BRAF BRAP BRCA1 BRCA2 BRD2 BRD4 BRS3 BSG BTG3 BTK BTLA BZW1 C16orf82 C1QL1 C1QTNF1 C1S C3 C3orf18 C5 C5AR1 C8G CA1 CA2 CABIN1 CABP4 CAD CADM1 CALCA CALCR CALD1 CALML3 CALR CAMP CANT1 CAPG CARD16 CASP1 CASP3 CASP6 CASP8 CAST CAT CAV1 CBLIF CBLL2 CCDC88A CCHCR1 CCK CCL11 CCL16 CCL18 CCL2 CCL20 CCL21 CCL27 CCL28 CCL3 CCL4 CCL4L1 CCL5 CCL7 CCL8 CCN2 CCR1 CCR2 CCR5 CCR7 CCR9 CCRL2 CCS CD14 CD160 CD163 CD177 CD19 CD1C CD2 CD200 CD209 CD27 CD274 CD28 CD2AP CD300C CD34 CD38 CD4 CD40 CD40LG CD46 CD47 CD48 CD5 CD52 CD53 CD6 CD68 CD69 CD74 CD82 CD83 CD86 CD8A CD9 CDC42 CDCA7L CDH1 CDH4 CDK4 CDK7 CDK9 CDKN2A CDKN3 CDS1 CDSN CDV3 CEACAM1 CEACAM5 CEACAM7 CEL CEP250 CER1 CFB CFD CFH CFI CFP CFTR CGA CGAS CGB5 CHAT CHPT1 CHRM1 CHRM3 CHRNA9 CHRNE CHUK CIITA CISH CIT CKB CKLF CLCN2 CLEC4M CLTA CLTRN CMA1 CMAS CMIP CNDP1 CNR1 CNTN3 CNTNAP2 COA7 COL11A2 COL25A1 COL4A2 COL4A5 COL9A1 COL9A2 COL9A3 COMP COMT COPE COTL1 COX8A CPAP CPB1 CPB2 CPE CPM CPN1 CPOX CPQ CR2 CREB1 CREM CRH CRIP2 CRISPLD2 CRP CRTAC1 CRTAP CRX CRYGC CRYGD CSF1 CSF1R CSF2 CSF3 CSNK2A1 CSNK2A2 CSPG5 CSRP3 CST3 CST7 CTF1 CTLA4 CTNNB1 CTRL CTSB CTSC CTSF CTSK CTSL CUBN CUX1 CWC15 CX3CL1 CXCL1 CXCL10 CXCL12 CXCL2 CXCL3 CXCL5 CXCL8 CXCL9 CXCR1 CXCR2 CXCR3 CXCR4 CXCR6 CYBB CYCS CYGB CYP11A1 CYP1A2 CYP2B6 CYP2C18 CYP2C19 CYP2C8 CYP2C9 CYP2D6 CYP3A4 CYP4F3 CYTIP DAAM1 DAPK3 DBH DBNL DBP DCC DCD DCDC2 DCLK3 DCPS DDC DDIT3 DDOST DDR1 DDX19A DDX41 DDX46 DDX53 DECR1 DEFA4 DEFB4A DEFB4B DES DHDDS DHODH DHPS DHX16 DIO3 DLD DLX3 DMD DMTN DNAH5 DNAH8 DNASE1 DNASE1L3 DNER DNMT3A DNMT3B DNTT DOCK11 DPEP1 DPP4 DPYS DPYSL5 DR1 DSG3 DSP DUOXA1 DUSP28 DUSP4 DUSP5 DYNAP DYRK3 EAF2 EBI3 EBP EBPL ECD EDA EDN1 EDN3 EDNRA EDNRB EEF1A2 EGF EGFR EGR3 EHHADH EHMT1 EIF2AK1 EIF2AK3 EIF4E2 EIF4EBP1 ELANE ELAVL1 ELF3 ELK3 EMB EMP1 ENAH ENO3 ENPEP ENTPD1 EPB41 EPCAM EPHA2 EPHA3 EPHB2 EPO EPX ERAP1 ERAP2 ERAS ERBB2 ERCC2 ERG ERN1 ERVW-1 ESR1 EVA1C EYA1 EZH2 EZR F10 F11 F2 F2R F2RL3 F3 F7 F8 F9 FABP1 FAIM2 FAM168B FAM3B FANCC FAP FAS FASLG FASN FASTK FBF1 FBL FBN1 FCER2 FCGR1A FCGR2A FCGR2B FCGR3A FCGR3B FDXR FEV FGF1 FGF2 FGFBP2 FGL2 FKBP1A FLNB FLOT2 FLT1 FLT3 FLT4 FLVCR1 FN1 FNDC5 FOLH1 FOLR2 FOS FOSB FOXJ1 FOXP3 FRMD7 FRZB FURIN FUT1 FUT3 FUZ FXN FYCO1 G6PD GABRG2 GAD2 GADD45B GAK GALNS GALT GAN GAST GATA3 GATA5 GATM GBP1 GC GCG GCGR GCLC GCNT2 GDF10 GDF15 GEN1 GET4 GFAP GFER GGT1 GGTA1 GGTLC1 GGTLC3 GH1 GIGYF2 GJA1 GJA8 GJB6 GLA GLB1 GLP1R GLS GLS2 GLYAT GML GNAS GNE GNLY GNRH1 GOLGB1 GOLPH3 GORAB GOT1 GOT2 GP5 GP6 GPNMB GPR42 GPR84 GPSM3 GPT GPX1 GRK6 GRN GSDMD GSK3B GSR GTF2A1L GTF2B GTF2F2 GTF2H5 GUSB GYPA GYPC GZMA GZMB H1-0 H2AC18 H2AC20 HAMP HAND2 HAT1 HAVCR2 HBA1 HBB HBG2 HBM HDAC2 HDGFL2 HDGFL3 HEY2 HGF HGFAC HGS HHEX HIF1A HK1 HLA-A HLA-B HLA-C HLA-DOA HLA-DPA1 HLA-DPB1 HLA-DQA1 HLA-DRB1 HLA-DRB3 HLA-E HLA-G HM13 HMGA2 HMGB1 HMGCR HMGN4 HMOX1 HMOX2 HNF1B HNF4A HNRNPC HNRNPK HOXB5 HP HPD HPGDS HPN HPSE HRC HRG HS1BP3 HSD17B6 HSP90AA1 HSPA14 HSPA5 HSPB1 HSPB2 HSPB3 HSPB8 HSPD1 HSPG2 HTR3A HTRA2 HUNK HYCC1 HYLS1 ICAM1 IDH1 IDO1 IFI44 IFI44L IFIH1 IFIT1 IFIT2 IFIT3 IFITM1 IFITM3 IFNA1 IFNA2 IFNAR2 IFNB1 IFNE IFNG IFNGR2 IFNL1 IFNL4 IGF1 IGF1R IGF2R IGFBP3 IGFBP7 IGH IK IKBKG IKZF2 IKZF4 IL10 IL10RA IL10RB IL13 IL15 IL16 IL17A IL17F IL18 IL18R1 IL19 IL1A IL1B IL1R1 IL1RN IL2 IL22 IL23A IL25 IL2RA IL31 IL31RA IL33 IL37 IL38 IL3RA IL4 IL4I1 IL5 IL5RA IL6 IL6R IL6ST IL7 IL7R IL9 IMPA1 IMPACT INS INSIG1 INSRR IP6K1 IP6K2 IRF1 IRF3 IRF6 IRF7 IRF9 ISG15 ISG20 ITGA2B ITGA5 ITGAL ITGAM ITGAV ITGAX ITGB2 ITGB3 ITK ITLN1 ITPA IVD IVNS1ABP JAG1 JAK1 JAK2 JTB JUN JUNB JUND KAT5 KAT8 KCNA3 KCNE1 KCNIP3 KCNJ2 KCNK3 KCNMA1 KDM1A KDM5B KDR KEAP1 KIR2DL4 KIR2DS1 KIR3DL2 KIT KITLG KLK15 KLK3 KLK4 KLK8 KLKB1 KLRC1 KLRC2 KLRD1 KNG1 KRAS KRT10 KRT12 KRT18 KRT19 KRT20 KRT23 KRT31 KRT37 KRT5 KSR1 LAMP3 LAP3 LAT LCN1 LCN2 LCT LDB3 LDHD LDLR LEP LGALS3 LGALSL LGR4 LILRB1 LILRB2 LIPE LITAF LIX1 LNPK LOC102723407 LOC102724197 LOC102724971 LPA LPAR2 LPO LRBA LRP1 LRP2 LSAMP LTF LXN LY6E LYPD4 LYPD8 LYVE1 LZTFL1 MACC1 MAF MAG MAGEE1 MAK16 MALT1 MAMLD1 MAN2A1 MAOA MAOB MAP1A MAP2K7 MAP6 MAPK1 MAPK14 MAPK1IP1L MAPK3 MAPK8 MAPKAPK2 MARCHF2 MARCHF3 MARCHF8 MARCHF9 MARCKSL1 MARK3 MARS1 MAS1 MASP1 MASP2 MAT2A MATK MAVS MAX MB MBD2 MBL2 MBTPS1 MBTPS2 MC1R MC3R MC4R MCAM MCAT MCF2L MCF2L2 MCHR2 MCIDAS MCL1 MCOLN1 MDM2 ME1 MED1 MED12L MED19 MED9 MEFV MET METTL13 MFGE8 MGA MGAM MGLL MGMT MGP MIA MIA3 MIB1 MIEN1 MKI67 MLN MLXIP MME MMEL1 MMP1 MMP12 MMP19 MMP2 MMP3 MMP8 MMP9 MNAT1 MNT MOG MOK MPHOSPH6 MPI MPO MPV17 MPZ MRAP MRC1 MRGPRD MRGPRF MRLN MRO MS4A1 MSN MSR1 MSX2 MT-CO1 MT-CO2 MT-CYB MT1A MT2A MTA2 MTFMT MTG1 MTOR MTR MTUS1 MTX1 MUC1 MUC16 MUC5AC MUC5B MUC7 MUL1 MVP MX1 MXD1 MYCBP2 MYD88 MYLIP NAA10 NAAA NAMPT NANOS2 NAPSA NBEAL2 NBL1 NBN NBPF10 NBPF3 NCAM1 NCAPG2 NCKIPSD NDP NDST1 NDUFAB1 NDUFAF3 NDUFB7 NECTIN1 NEFL NELFCD NELFE NEU1 NFE2L2 NFIA NFKB1 NFKB2 NFKBIA NGF NINL NISCH NKRF NLGN1 NLN NLRP1 NLRP2 NLRP3 NLRP6 NOC2L NOCT NOD2 NOS1 NOS2 NOS3 NOTCH2NLC NPAT NPC1 NPC2 NPEPPS NPM1 NPPA NPPB NPS NPTXR NPY4R NPY4R2 NR0B1 NR1H2 NR1I2 NR2E3 NR3C1 NR3C2 NR4A1 NR5A1 NRL NRM NRP1 NSG1 NT5C1A NT5C2 NT5E NTAN1 NTNG1 NTPCR NTRK1 NUP35 NUSAP1 NXF1 OAS1 OAS2 OAS3 OASL OCA2 OLFM1 OMA1 OMP OPN1MW OPN1MW2 OPN1MW3 OPN1SW OPN4 OPRD1 OPRM1 OPTC ORM1 ORM2 OSBP OSBP2 OSM OSTF1 OTOR OXT OXTR P2RX7 P2RY12 P2RY4 P4HB PACC1 PADI1 PADI2 PADI3 PADI4 PADI6 PAEP PAFAH1B1 PAGR1 PAH PAK1 PALM PALS1 PANK2 PANX1 PAOX PARP1 PARP14 PARP9 PC PCLAF PCSK1N PCSK9 PCTP PCYT1A PDCD1 PDE4A PDE4DIP PDE5A PDF PDGFB PDIK1L PDLIM4 PDXK PECAM1 PF4 PFDN4 PFKFB3 PGF PGR PHB1 PHB2 PHLDA2 PIAS2 PIEZO1 PIGF PIK3C2A PIK3CA PIK3CB PIK3CD PIK3CG PIKFYVE PIP PIPOX PIR PITRM1 PITX1 PKD2L1 PKLR PKM PLA1A PLA2G15 PLA2G1B PLA2G2A PLA2G2D PLA2G4A PLA2G5 PLA2G6 PLAAT4 PLAC8 PLAT PLAU PLAUR PLEK PLEKHM1 PLG PLIN2 PLK3 PLP1 PLP2 PLXNA2 PMAIP1 PMCH PMEL PMP2 PMP22 PNLIP PNO1 PNP POC1A POLA1 POLD1 POLG POMC PON1 PPA1 PPARA PPARG PPARGC1A PPIA PPIB PPIG PPP1CA PPP1R10 PPRC1 PRAC1 PRAME PRB1 PRCC PRF1 PRG4 PRH1 PRH2 PRKAA1 PRKAA2 PRKAB1 PRKCB PRKN PRL PROC PROK1 PROM1 PROS1 PRRT2 PRSS1 PRSS2 PRSS27 PRSS57 PRTN3 PSEN1 PSEN2 PSMB5 PSMB7 PSMD1 PSMD2 PSMD8 PSME3 PSMG1 PSPH PSPN PTBP1 PTCRA PTEN PTGDR PTGDR2 PTGDS PTGES PTGS1 PTGS2 PTH PTH1R PTK2B PTN PTPA PTPMT1 PTPN11 PTPN6 PTPRC PUM3 PYCARD PYURF QKI RAB11A RAB18 RAB1A RAB40B RAB9A RAF1 RAG2 RAPGEF5 RARA RASA1 RB1 RBFOX2 RBFOX3 RBM45 RBM5 RBMS3 RCHY1 REEP5 REG1A REL RELA RELB REM1 REN REPIN1 RERE RETN RHBDF2 RHO RHOD RHOH RIGI RIMS2 RIOX1 RIOX2 RIPK1 RIPK3 RIT1 RNASE1 RNASE2 RNMT RNPC3 ROBO3 RORC ROS1 RPGR RPL4 RPS14 RPS2 RPS20 RPS21 RPS6KA1 RPS6KB1 RRAD RRAS RRM2 RRP8 RSAD2 RTN1 RTN2 RTN4 RUBCN RUNX1 RUNX1T1 RUNX2 S100A1 S100A12 S100A4 S100A6 S100A8 S100A9 S100B S1PR1 SAA1 SAGE1 SAR1A SART3 SAT1 SBK1 SCAI SCD SCN10A SCN11A SCN2A SCN8A SCPEP1 SCT SDC1 SDC2 SDCBP SDS SEA SEC14L2 SECTM1 SELE SELENOP SELP SEPTIN9 SERPINA1 SERPINA3 SERPINA4 SERPINA5 SERPINB1 SERPINC1 SERPINE1 SERPINF2 SERPING1 SERPINH1 SERTAD2 SESN1 SESN2 SET SETBP1 SETD2 SETX SF3B1 SFRP5 SFTPA1 SFTPA2 SFTPC SFTPD SGCA SGCE SGPL1 SGSH SGTA SH2B1 SH2B2 SH2D3A SH2D3C SHBG SHC1 SI SIGLEC10 SIGLEC7 SIGLEC8 SIK1 SIM2 SINHCAF SIRT1 SIRT2 SIRT3 SIRT4 SIRT5 SIRT6 SIRT7 SIT1 SKAP2 SKIC2 SLA SLA2 SLC11A1 SLC11A2 SLC13A1 SLC14A1 SLC16A10 SLC1A5 SLC22A12 SLC22A4 SLC22A6 SLC22A8 SLC25A1 SLC25A10 SLC25A18 SLC25A20 SLC25A3 SLC26A3 SLC26A5 SLC26A8 SLC27A5 SLC28A2 SLC28A3 SLC29A1 SLC2A1 SLC2A10 SLC33A1 SLC34A3 SLC38A7 SLC3A2 SLC4A2 SLC5A2 SLC5A5 SLC6A1 SLC6A19 SLC6A20 SLC6A3 SLC6A8 SLC7A9 SLC9A7 SLC9C1 SLCO1A2 SLCO1B1 SLTM SLURP1 SMARCA1 SMARCAL1 SMARCB1 SMC2 SMIM10L2A SMOC1 SMOX SMPD1 SMS SNAP25 SNCA SNRPE SOAT1 SOCS1 SOCS3 SOD1 SOD2 SOD3 SORD SOS1 SOX3 SOX9 SP1 SPACA9 SPAG5 SPAG9 SPANXB1 SPECC1 SPP1 SPR SPRN SPRTN SQOR SRA1 SREBF2 SRF SRI SRL SRP9 SRPX2 SRR SRRM2 SRY SSTR4 ST14 ST3GAL4 STAT1 STAT3 STAT5A STAT5B STC1 STIL STIM1 STK26 STOML2 STON1 STON1-GTF2A1L STS STT3A STUB1 SULT1E1 SYCP2 SYK SYNPR TAAR6 TAAR8 TAAR9 TAB1 TAB2 TAC1 TACR1 TAF4 TAF5 TAF7L TAF8 TANC2 TAP1 TAPBP TARS1 TAS2R10 TAS2R38 TAT TBC1D8 TBCA TBL1XR1 TBX21 TBXA2R TBXAS1 TBXT TCFL5 TCHP TCIM TCN1 TCN2 TDRD9 TERT TET2 TEX46 TF TFAP4 TFDP1 TFDP2 TFF2 TFPI TFRC TG TGFB1 TGM4 THBD THOP1 THPO THRSP TIGIT TIMP1 TJP1 TLE1 TLE2 TLE3 TLE4 TLR2 TLR3 TLR4 TLR5 TLR7 TLR8 TLR9 TMEM11 TMEM72 TMEM97 TMPRSS11A TMPRSS11D TMPRSS2 TMPRSS4 TNF TNFAIP3 TNFRSF11A TNFRSF13B TNFRSF17 TNFRSF1A TNFRSF21 TNFRSF25 TNFRSF6B TNFSF10 TNFSF11 TNFSF13 TNFSF13B TNFSF14 TNMD TNNI3 TNNT1 TNNT2 TOMM70 TOP3B TOR1A TP53 TP53INP2 TP63 TPCN2 TPI1 TPO TREM2 TRIB3 TRIM21 TRIM56 TRIM63 TRNT1 TRPV1 TRPV4 TSHR TSPAN33 TSPO TTF1 TTR TWIST1 TWNK TXN TXNRD1 TYMP TYMS TYR TYRO3 UBE3A UBXN11 UCN2 UGCG UGT1A1 UMOD UNG UQCC1 USF1 USF2 USO1 USP13 USP18 USP9X UTP25 VANGL2 VCAM1 VDR VEGFA VEGFD VHLL VIM VIPR1 VPS51 VWF WAS WASHC1 WDTC1 WFDC2 WLS WNT11 WNT5A XAF1 XCL1 XCR1 XK XPNPEP1 XPO1 YARS1 YJU2B YWHAE YWHAQ ZBP1 ZBTB17 ZBTB32 ZC3HAV1 ZDHHC2 ZFYVE9 ZGLP1 ZGPAT ZMYM2 ZMYND10 ZNF135 ZNF384 ZNF415 ZNF469 ZNF608 ZNF675 ZNF687 ZNF699 ZUP1
Column: sj-xlsx-1-bbi-10.1177_11779322221149622.xlsx-Supplementary_S2-DisGeNET
Caption: sj-xlsx-1-bbi-10.1177_11779322221149622 – Supplemental material for The Potential of Ameliorating COVID-19 and Sequelae From Andrographis paniculata via Bioinformatics  Click here for additional data file

Genes (141): AAK1 ABO ACE ACE2 ADAM17 AGT AGTR2 ALB ALPP ANPEP ASGR1 AXL BDKRB1 BMAL1 CAMP CCL2 CCL3 CD14 CD19 CD209 CD4 CD8A CLEC4G CLEC4M CRP CSF2 CSF3 CTSB CTSL CTSS CXCL1 CXCL10 CXCL2 CXCL3 CXCL5 CXCL6 CXCL8 CXCL9 DDX1 DICER1 DPP4 EGFR EIF2AK2 F2 F3 FCGR3A FGB FURIN FUT3 GPT HAVCR1 HERC5 HLA-A HLA-C HSPA5 IFIH1 IFITM1 IFITM2 IFITM3 IFNA1 IFNA2 IFNAR1 IFNAR2 IFNB1 IFNG IL10 IL17A IL18 IL1A IL1B IL1RN IL2 IL22 IL2RA IL4 IL6 IL6R IL6ST IL7 ILRUN IRF3 IRF7 IRF9 JAK1 JAK2 KNG1 KREMEN1 LTF LY6E MAVS MB MBL2 MTOR NCAM1 NFKB1 NLRP3 NPPB NRP1 NRP2 OAS1 OAS2 OAS3 PABPC4 PIKFYVE PLG PSMD1 REN RIGI RNASEL RSAD2 SCARB1 SERPINC1 SERPINE1 SFTPD SHFL SIGLEC1 SLC6A19 STAT1 STAT2 STAT3 TBK1 TICAM1 TLR3 TLR4 TLR7 TMEM41B TMPRSS11D TMPRSS13 TMPRSS2 TMPRSS4 TNF TNNI3 TOMM70 TRAF3 TRAF6 TRIM25 TYK2 UGT2A1 UGT2A2 VEGFA ZC3HAV1
Column: sj-xlsx-1-bbi-10.1177_11779322221149622.xlsx-Supplementary_S2-NCBI

Genes (448): AAGAB ABCG2 ACAA2 ACACA ACHE ACP3 ACR ADCY2 ADRA1A ADRA1B ADRA1D ADRB2 AHR AHSA1 AKR1B1 AKR1C3 AKT1 ALG5 ALOX5 ALPI APC APP AR ARF1 ARF3 ARF4 ARF5 ARL1 ARL10 ARL11 ARL14 ARL16 ARL17A ARL4A ARL4C ARL4D ARL5A ARL5B ARL5C ARL6 ARL9 AZU1 BAD BAK1 BAX BBC3 BCL2 BCL2A1 BCL2L1 BCL2L14 BCL2L2 BIRC5 BMP2 BOK C1RL C1S C2 CA2 CACNA2D1 CALM3 CASP3 CASP7 CASP8 CASP9 CAT CAV1 CCL17 CCL2 CCNA2 CCNB1 CCND1 CCND2 CD40LG CDC42 CDK1 CDK2 CDK4 CDK6 CDK7 CDK9 CDKN1A CDKN1B CDKN2A CELA1 CELA2A CELA2B CELA3A CELA3B CFB CFD CFI CFLAR CHEK1 CHEK2 CHRM1 CHRM2 CHRM3 CHRM4 CHRNA7 CHUK CLDN4 CMA1 COL1A1 COL3A1 CORIN CPLANE2 CRP CTNNB1 CTRB1 CTRB2 CTRC CTRL CTSD CTSG CXCL10 CXCL11 CXCL2 CXCL8 CYCS CYP19A1 CYP1A1 CYP1A2 CYP1B1 CYP2C9 CYP3A4 DCAF5 DIO1 DIRAS1 DIRAS2 DIRAS3 DNAJC27 DPEP1 DPP4 DPYD DRD1 DUOX2 E2F1 E2F2 EEF1E1 EGF EGFR EIF2AK3 EIF6 ELANE ELK1 EPX ERAS ERBB2 ERBB3 ESR1 ESR2 F10 F11 F12 F2 F3 F7 F9 FCER2 FN1 FOS FXYD2 G6PC1 GABRA1 GATA1 GEM GFAP GJA1 GSK3B GSTM1 GSTM2 GSTP1 GZMA GZMB GZMH GZMK GZMM HABP2 HAS2 HERC5 HGF HGFAC HIF1A HK2 HMGB1 HMOX1 HP HPN HPR HRAS HSF1 HSPA5 HSPB1 ICAM1 IFNG IGF1R IGF2 IGFBP3 IKBKB IKBKG IL10 IL13 IL1A IL1B IL2 IL4 IL6 INS INSR IRF1 JUN KCNH2 KCNK10 KDR KLK1 KLK10 KLK11 KLK12 KLK13 KLK14 KLK15 KLK2 KLK3 KLK4 KLK5 KLK6 KLK7 KLK8 KLK9 KLKB1 KRAS LPA LPO LRRK2 LTA4H MAOB MAPK1 MAPK12 MAPK14 MAPK3 MAPK8 MASP1 MASP2 MCL1 MDK MDM2 MET MGAM MMP1 MMP2 MMP3 MMP9 MPO MRAS MS4A2 MST1 MTOR MUC5B MUC6 MYC NAT1 NCF1 NCOA1 NCOA2 NDOR1 NFATC1 NFE2L2 NFKBIA NKX3-1 NLRP3 NOS1 NOS2 NOS3 NPEPPS NQO1 NR1I2 NR1I3 NR3C1 NR3C2 NRAS NUF2 ODC1 OTOGL OVCH1 PARP1 PCNA PCOLCE PDE3A PGR PIM1 PKIA PLAT PLAU PLG PLSCR1 POLD1 PON1 POR PPARA PPARD PPARG PPP3CA PRKCA PRKCB PRKCD PROC PROZ PRSS1 PRSS12 PRSS21 PRSS22 PRSS27 PRSS3 PRSS33 PRSS36 PRSS37 PRSS38 PRSS48 PRSS50 PRSS53 PRSS54 PRSS55 PRSS57 PRSS58 PRSS8 PRTN3 PSMD3 PSME3 PTEN PTGER3 PTGES PTGS1 PTGS2 PTN PXDN PXDNL RAB11A RAB11B RAB14 RAB25 RAB2A RAB2B RABL2A RABL2B RAC1 RAC2 RAC3 RAF1 RALA RALB RAP1A RAP1B RAP2A RAP2B RAP2C RASA1 RASD1 RASD2 RASL10A RASL11A RASL11B RASL12 RASSF1 RB1 RELA REM1 REM2 RERG RERGL RHEB RHEBL1 RHOA RHOB RHOBTB1 RHOBTB2 RHOBTB3 RHOC RHOD RHOF RHOG RHOH RHOJ RHOQ RHOU RHOV RIT1 RIT2 RND1 RND2 RND3 RRAD RRAS RRAS2 RUNX1T1 RUNX2 RXRA SCN5A SELE SERPINE1 SLC2A4 SLC5A5 SLC6A2 SLC6A3 SLC6A4 SLPI SOD1 SOD3 SPP1 ST14 STAT1 STAT3 SULT1E1 TECTA TEP1 TGFB1 THBD TMPRSS11A TMPRSS11B TMPRSS11D TMPRSS11E TMPRSS11F TMPRSS12 TMPRSS13 TMPRSS15 TMPRSS2 TMPRSS3 TMPRSS4 TMPRSS5 TMPRSS6 TMPRSS7 TMPRSS9 TNF TOP1 TOP2A TP53 TPO TPSAB1 TPSD1 TPSG1 TRPM2 TYMS TYR UMPS VCAM1 VEGFA VWCE XDH XIAP
Column: sj-xlsx-1-bbi-10.1177_11779322221149622.xlsx-Supplementary_S3-Gene_targets_from_24_bioactive_components_in_the_HERB_database; sj-xlsx-1-bbi-10.1177_11779322221149622.xlsx-Supplementary_S3-Gene

Paper: PMC9841859
